Gene lists read by software from the paper's tables and supplementary files (Rummagene). Names were converted to human gene symbols, whatever the organism studied; row order is not kept.

Genes (10): B3GAT1 CD2 CD38 CD4 CD5 CD7 CD8A MME NCAM1 TNFRSF8
Column: DataSheet_1.docx-2-Table_S3_The_proportion_of_each_marker_expression_in_the_five_disease_groups
Caption: to be subjected to membrane permeation treatment. Detailed antibody information can be found in **Table S1**  Click here for additional data file

Genes (9): B3GAT1 CD38 CD4 CD5 CD7 CD8A MME NCAM1 TNFRSF8
Column: DataSheet_1.docx-4-; DataSheet_1.docx-5-
Caption: to be subjected to membrane permeation treatment. Detailed antibody information can be found in **Table S1**  Click here for additional data file

Paper: PMC9715969
